Source: Rummagene, which extracts columns of genes from supplementary tables. Genes are given as human symbols even where the study used another organism, and not in the table's order.

Genes (831): HBG1 PGAM1 SERPINB7 RPS23 HADHB APOE CRIP2 PODN PHB2 HSP90AA1 S100A11 KRT19 TUFM ETF1 SOD1 SEPTIN10 EEA1 RPL36 EIF3A RPL27 UQCRQ KRT80 GAPDH HNRNPC RPL39 CCT2 UBA1 RPS18 DPYSL2 EEF1A1 SERPINB1 LGALS7 PROS1 RPL6 CTTN SFPQ APOA2 HK1 SPCS2 RPS3A EIF3B CA1 RPL37A DYNC1I2 RPS15 RPS5 C1S RPS10 NSFL1C TUBB PDHB TUBB6 SRSF2 PGK1 STAT1 H1-2 H4C11 ARPC5 AHSG CTSD FBL SPTBN2 APOD SPTA1 EIF3D PSMB1 AHCYL2 AKR1C1 ITIH4 PSMB2 ANXA1 ASPN MIF PPIA LMNB1 CNN1 SERPINB12 HINT1 SERPINF2 ATP5MF CTSB CAPZB FBLN1 PNP NAPA GLUL DDX5 SAMHD1 AKR1B10 TYMP FGB HSPB1 ANXA6 BASP1 YWHAQ USP5 PEA15 AHNAK OLA1 RAB1A HBD ACLY LRRC59 ATP5PB TUBA1B ARPC4 FAU FASN CALML3 HNRNPH3 RPS29 CD44 YWHAG ASPRV1 RPS13 ALYREF CLTC S100A16 RAB5C HLA-B CYCS SERPIND1 RPL18A ARCN1 MACROH2A1 H1-3 GSDMA HSPB6 CISD1 CAPZA1 AK1 RPL7 PNISR CCT4 EPB41 EIF2S1 ATP5F1A DST RPS16 ATP5PF SCP2 PPIB RPL23A HSPG2 CKMT1A GDI2 TPM2 PAFAH1B1 CMA1 CTNNB1 HSPA4 H2BC21 RPS28 HAL PSMC4 PRDX2 HMGN4 OXCT1 PTBP1 OGDH H2BC10 PCBP1 TAGLN2 JUP KTN1 LCN2 RAB14 COL6A5 KRT23 PLS3 SYNM KRT1 PHGDH NPM1 TPI1 GNAI2 PPP1CA EIF4E LDHA THRAP3 MT-CO2 UQCRC1 PML ALDH3A2 HNRNPA3 SND1 RPS24 EIF3F CCT8 RAB7A DSG1 MSN CRABP2 ARHGDIB LAP3 S100A9 PTMA SYNCRIP SNRPD2 G3BP1 IFI16 EIF3I RCN2 CAVIN3 COL15A1 MBP PRELP ARHGAP1 TUBB2A EIF5A EEF1D HDLBP RPS9 BPGM LTF TLN1 ITGB1 RPL38 TGM3 CLIC1 FABP4 MYOF LDHB CALM1 PSAT1 ACTB RAB6A RPS4X SLC25A5 RPS6 CYB5A C1QB CCT3 TNC TMPO HP SRP14 SKP1 RPL10 RAB11B HBB DNM2 VDAC3 PDIA6 ANXA4 HLA-A H1-5 RPS7 MVP CAPNS1 EPB42 DECR1 ILF2 ACTC1 MTPN COL1A1 RPS14 RTN4 DDB1 CFD COPG1 CALD1 PFKL DSP COX6A1 GPX3 RPSA PCNA CRYAB RECQL RPS21 GNB2 PSMB7 H2AZ2 SLC25A6 KNG1 ALDH7A1 CHMP4B ATP5F1C SPTAN1 CA2 FKBP4 B2M GSN IGL EVPL GLTP RPS11 EPPK1 OLFML3 BLMH TNXB MAPRE1 HRG KRT14 RPS3 CDC37 PSME1 SUCLG1 MFAP4 APRT KRT5 HNRNPM FLG2 NDUFS1 EIF3L SULT2B1 EIF6 AP2A2 PSMD13 PPP1R7 SF3A1 DDX3X TUBB4B EIF4H PLG ADH5 ILF3 S100A2 TXN XRCC5 PSMA7 DEK CRYZ MYH11 PFN1 S100A8 POF1B S100A12 EIF4G1 HSP90AB1 NIBAN2 FAM162A NME2 ALDOA ETFA SERPINB5 PKP3 H1-4 LYZ COX4I1 EIF3C HNRNPF APOA1 DHX9 ATP5PO PCBP2 HNRNPA2B1 EIF3M SEC22B TRIM29 RPL17 UQCRC2 RAC1 ITGB4 EPRS1 SPTBN1 SPTB RPL15 ANXA5 MAGOHB SEPTIN11 SNU13 PDIA2 CMPK1 GSTK1 LCP1 IDH1 S100A6 GNB1 IL36RN PDCD6IP SERPINC1 CBX3 RPL30 OTUB1 RUVBL1 PLEC PGM2 HP1BP3 DDX21 GLOD4 SRSF3 LARS1 RAP1B TKT RPL29 NAA10 NACA A1BG RPS17 HSD17B4 TPPP3 YWHAZ GNG12 SERPINB6 FKBP1A CAST H1-10 CALML5 TPM1 CNN2 CSNK1A1 MYO1D RUVBL2 AK3 PSMD2 HNRNPA0 OLFML1 KRT7 RNPEP DMKN IL1RN RPL5 CCT5 TRA2B SUMO2 MATR3 G6PD BRWD1 CIRBP PGRMC1 EEF1B2 ECHS1 PKP1 FLNA DCTN2 MDH1 TPSAB1 SDHA AMBP S100A7 S100A7A ATP5IF1 HNRNPUL2 ATP5PD VAT1 PYGB ATP6V1A SACK1H RPS2 RPL28 XRCC6 CSTA COL6A1 F13A1 PSMD12 MAP4 NAP1L4 RPS12 PSMD11 COL1A2 DCD DSC3 KRT77 DDOST DSTN NNMT SNRPN SERPINH1 C4B FH GSTP1 COL12A1 HSPA1B PSMA1 GLO1 PSMB8 ALDH3A1 ASS1 FN1 RBM3 ATP5MG KIF20B MX1 RRBP1 UFM1 RAN ACTR2 SEC31A CORO1C HNRNPA1 PSMA5 EIF2S3 HSPA8 RPL24 RPS20 LGALS1 CFL1 RPL13 C8A RACK1 TPM3 H2AC6 AP2B1 SERPINA3 FMOD PSMC5 YWHAH FBLN2 FABP5 PGM1 RPS25 S100A10 ALDH1A1 RPL4 ATP2A2 BLVRA MYH9 HNRNPL ACTN4 DNAJB1 DCN IMMT CASP14 ITIH2 SOD2 FKBP3 SNRNP70 EHD2 RPN1 HSPD1 IL36G ATP6V1E1 IARS1 DBNL PRDX5 ALDOC EIF5B GM2A RPL35A EFHD2 VIM CS PRKACA IVL CORO1A TCP1 PDCD6 COL6A2 C9 CANX LASP1 DBI MYL1 ESD STIP1 HNRNPU STMN1 HMGB2 PSMB5 UCHL3 TACSTD2 ATIC PEBP1 POSTN HPRT1 COL3A1 PSMD6 SSB AKR1C2 RPL3 CNDP2 DPYSL3 ADK VPS4B RAB1B A2ML1 SNRPD1 HMOX1 SNX3 CAVIN1 PSMD9 RPL35 SEPTIN9 ICMT PSME2 SERPINB3 RPN2 ETFB RPL19 ATP5MK EIF1 PSMA6 YARS1 HBA2 SEPTIN7 COL6A3 NCCRP1 RPL18 UBA52 FLG CYBRD1 EIF5 CLU CNOT12 DCXR RPS27 CAPN1 PLIN3 IDE VTN YWHAB GJB6 FTL TMSB4X RPL26 HNRNPR LY6D CCT7 HNRNPAB NANS H1-0 KRT16 EIF4A3 LAD1 IDH2 IQGAP1 SNCA AOC3 CAPG ITGA6 PABPC1 AHNAK2 CES1 DDX39B SNRPD3 EEF1G H2AC15 EHD1 SH3BGRL PHB1 H3C13 RBBP4 C3 CP ACO1 DLST LMNB2 FTH1 ME1 H3-7 PLA2G4D BCAP31 MYH14 HMGB1 RPL32 ERP29 NAMPT NUCKS1 H2AC21 ANXA8L1 HSD17B10 NT5C3A HNRNPH1 ATP2B4 RAB10 ACTA2 ACO2 HNRNPDL APOA4 PRKDC RPL8 PSMA2 CAPZA2 TBCA TUBA4A EPHX1 ANK1 UBE2V2 RPL10A COTL1 FTCD ERH TMED10 KRT17 VAMP8 ALDH2 AIMP2 CAV1 FARSB CTSG EIF4A1 BGN SFN ST13 KRT72 RAB2A KARS1 MYL9 DYNC1H1 ARPC2 SLC25A24 AP2M1 HNRNPD MYO1C IMPDH2 LAMC1 TMSB10 NUMA1 AKR7A2 HPX PPL P4HB PSMA3 A2M CRIP1 SHMT2 RPL27A SBSN CSTB UGDH QARS1 PPP2R1A KRTDAP APOB PDIA4 ATP1A1 LGALS3 EZR COPA PRPS1 RPL21 CTNNA1 RPL12 ANPEP BZW1 C1R HYOU1 MDH2 CTNND1 NDRG1 CALR ABI3BP HSPA4L COPE POR ANXA2 TTR ATL3 KRT10 RARS1 NARS1 COL18A1 TMEM43 TPD52L2 S100P STAT3 RPL9 TARDBP RTCB ATP1B3 RPL22 PITPNB RPL7A DYNLL1 SRP9 ANXA11 CALU OGN RBMX RPLP2 DDT SERBP1 ARPC3 CYB5R1 RPL14 SSR4 DDAH2 PYGL CNN3 LTA4H PKM HDGF RALY PPA1 SLC25A11 HARS1 DSC1 APOC1 RPL34 ENO1 PSMC3 NPEPPS RPS19 NSF RPLP0 HSPA5 CLIC3 GC TPM4 ARG1 C8B RPS26 MTHFD1 ACTR3 CYB5R3 H3-3A CKB SERPING1 LRPPRC RPL11 PRKCSH APOC3 TGFBI SERPINA1 SH3BGRL3 VCAN NUTF2 PSMB4 DDX1 PGD ATP5F1B VDAC2 MYLK UGP2 DDX17 SEPTIN2 THBS1 TALDO1 YBX1 GGH S100A4 WARS1 RPS8 TREX2 PGRMC2 PSMA4 PSMB6 PRDX3 PSMB3
Column: pone.0240956.s003.xlsx-S1-S1_Table_Proteins_indentified_in_the_samples_of_lesional_and_normally_looking_skin_of_the_patients_and_the_skin_of_healthy_volunteers
Caption: = 5 and healthy volunteers (n = 5) identified 899 proteins (S1 Table in **S1 File**)  Excel-file with the raw data from all experiments and the results of PO analysis.(XLSX)  Click here for additional data file

Genes (491): H2AC15 IL36RN COL1A1 CNDP2 BZW1 DNAJB1 IGH RPS17 DDX39B HK1 IMPDH2 NPEPPS SF3A1 RPL30 CLIC3 SULT2B1 PSAT1 ATP6V1E1 KRT10 COPA SFPQ ATL3 EIF3F YWHAQ RPS8 RECQL NCCRP1 ABI3BP CTTN RPSA PSMB8 SAMHD1 ATP6V1A PDHB ME1 RPS11 RPL14 RPL18 SRSF2 KRT16 ERP29 ATP5MF CTSB EIF4G1 SNCA ANPEP FLG2 RPS7 CALML3 GOT1 RUVBL2 PPP2R1A EIF4A3 NARS1 GLTP OLA1 QARS1 PDIA6 EIF6 MDH2 RPL37A SPTAN1 GM2A UFM1 PSMB7 ARCN1 LCP1 GLUL HYOU1 VAMP8 PHB2 CNN3 MAGOHB PSMD2 NPM1 FKBP3 RPL27 EIF4E PSMD12 STIP1 THBS1 CCT4 RTCB KRT19 RAC1 CALML5 RPL10A COL1A2 ITIH4 SHMT2 PSMD13 RPN1 EPB42 H2AC21 COX4I1 SSR4 HNRNPA1 FTCD SLC17A5 COL6A1 ANK1 NDRG1 HMGB2 RAB6A ARG1 PSMA6 HNRNPH1 USP5 TUBA4A LRPPRC BCAP31 EIF1 POR RPL18A COPE CFD G6PD AP2A2 PML IGL ATP5PB YWHAH KRT77 P4HB RPL5 NACA CTSD ACTR3 RPL29 EIF2S3 S100A16 CCT7 RPS9 RPL8 ARHGDIB DCXR STAT1 RPL22 APOA4 RPS4X CCT5 TKT APOE SNRPD1 HNRNPA3 IL36G DDX3X EIF3D PSMA5 RPS24 HNRNPM RPL4 DDX1 S100A7 ILF3 HNRNPR IL1RN COTL1 A2ML1 ARPC5 PSMB1 RPS2 GDI2 LGALS3 COL12A1 RPL23A NANS EEF1A1 RBMX ALDOC RPL17 EIF3L ARPC3 DBI RAB11B PSMA4 FABP5 SUB1 CAPZA1 CCT3 ENO1 CFL1 C9 SLC25A5 RPL26 RNPEP HP VIM DDX21 RPL28 RPS15 EIF5B NME2 AKR1B10 CES1 S100A8 HMOX1 FKBP4 H2BC21 S100A2 FAM162A RPL32 MYO1D RPL9 EEF1G NIBAN2 CBX3 SRP9 KRT80 HNRNPK RPS21 BGN RAB7A NME1 FLG SND1 RPS25 PSMD11 CS TMSB10 EIF4H EPB41 PYGL KRT23 HNRNPAB SRSF3 HNRNPF ILF2 STMN1 UQCRQ PLG RPL27A NDUFS1 DDOST RPS3 HNRNPC CALU HNRNPL SERBP1 LY6D RPS23 ADK LRRC59 RPL35A COPG1 SYNCRIP TGM3 PSMB6 SOD1 SERPINB5 RPL3 KRT17 AP2B1 APOA2 SKP1 IARS1 VDAC3 SERPIND1 PPP1CA H2BC4 SPTA1 SERPINC1 DPYSL2 EFHD2 ATP2A2 FBLN1 RAB14 S100A9 CMA1 RPS13 RPS20 ATP5F1C HSPG2 PSMA2 CHMP4B DYNC1H1 ASPRV1 HSPA8 RPS18 EIF2S1 MVP PSMB4 PPIB CYCS EEF1B2 TTR SOD2 HSPB6 SUMO2 RPS14 DPYSL3 HSP90AA1 RACK1 ETF1 YBX1 EIF3C RPS16 NAMPT PGRMC2 OGN EEA1 NSF SPCS2 PLA2G4D HAL BRWD1 RPS6 YARS1 AIMP2 AK1 PPA1 GSDMA RPLP2 LAD1 RARS1 CORO1A SEPTIN7 RBBP4 RPL36 HNRNPD ATP5PF HSP90AB1 PITPNB PSME1 NAP1L4 KARS1 RAB1B C1S XRCC5 HSPA4L CTSG XRCC6 LCN2 C1R SLC25A11 MTHFD1 EIF3A CMPK1 TYMP COL6A3 EEF1D AP2M1 CALR HBD HRG IFI16 SPTBN1 CNN2 CSNK1A1 LTA4H EZR MTPN PSMA3 HLA-A OLFML1 RPL7 CRIP2 LAP3 ATP5MG IVL HBA2 ATP1B3 HNRNPDL SERPINB7 PCBP2 IDE CCT2 EIF3I SNU13 ALDH3A1 STAT3 HSPD1 SEPTIN11 TARDBP NAA10 RUVBL1 KTN1 ATP5IF1 PCNA MYH14 SNRNP70 PSMC5 KRT72 EIF5A PSME2 PAFAH1B1 TPT1 HDGF EIF3M OTUB1 PGM2 PFN1 SRP14 C8A CDC37 RPL15 RPL6 RPS5 FBLN2 TPPP3 HNRNPU ARPC2 TPM3 SERPINB1 PSMC4 RPS3A CSTA PTBP1 RPN2 NAPA CSTB PGD EPRS1 LARS1 H1-4 TNC CCT8 RPS28 EIF4A1 DDX5 DHX9 RPL10 FN1 CRABP2 G3BP1 S100P HSPA5 SBSN PHB1 RAB5C ACTR2 SERPINB3 PHGDH RPL35 PSMD6 SARS1 RALY HARS1 ASPN FH CKMT1A HNRNPA0 RAB1A PCBP1 PRELP RPS27 HSPA4 OXCT1 PSMC3 ALYREF TGFBI SLC25A6 TCP1 CLTC KRT1 RRBP1 EHD1 DCN APOA1 BPGM NT5C3A GC LDHA FTL TNXB RPL7A PABPC1 PSMA1 SEC31A ATIC DEK POSTN HPX PDIA2 GGH PRKDC TRRAP THRAP3 TREX2 CP ITGB4 ALDH2 UCHL3 ALDH7A1 LMNB1 KNG1 RPLP0 TMED10 ATP1A1 RAB2A RPL39
Column: pone.0240956.s003.xlsx-S2-S2_Table_Differentially_expressed_proteins_indentified_in_the_experiment

Paper: PMC8153457
